Paper: PMC5837950
Source: Rummagene, which extracts columns of genes from supplementary tables. Genes are given as human symbols even where the study used another organism, and not in the table's order.

Column: v1.xml-Table_1-Target_gene2
Genes (5): CASP3, CCND1, CGN, CYP11A1, SPRY2

Column: v1.xml-Table_2-Gene_symbol
Genes (15): BMP2, CCND1, CNTNAP2, CYP26B1, ETV1, FZD5, HAS2, IBSP, MMP1, MYB, P2RY1, PHLDA1, RRM2, SERPINB2, SOX9

Column: v1.xml-Table_3-Gene_symbol
Genes (17): ADAMDEC1, AQP11, ASPN, CGN, COL4A5, COL4A6, CYP11A1, DHRS3, ISM1, KRT18, MYH11, MYL7, NPVF, OGN, PPP2R2B, SFRP2, SVEP1
